Paper: PMC10319845 (part 7 of 8)
Gene lists read by software from the paper's tables and supplementary files (Rummagene). Names were converted to human gene symbols, whatever the organism studied; row order is not kept.

Column: mmc5.xlsx-siRelA_RNAseq-siRelA_Down
Genes (1009): PDHX RAB22A NFKB1 UHRF1 GNPDA1 DAZAP1 RAD18 PPFIA1 UBIAD1 CACUL1 PDCD2 UBAC2 RRP36 TFDP1 NONO BNIP3L TMCC3 IFNGR2 GCNT2 PARP1 ESCO2 RPS2 EIF4EBP1 TOMM20 ELF4 APIP NPM3 ADAMTS6 POM121 PLAUR TMEM109 PSMB6 TOP1 MAPKAPK2 TRIR SMURF2 DCAF16 DPH7 ARHGEF2 TARS1 PPP1R12C DHCR7 KLF2 DCTN5 SUSD5 TCF3 EIF2S2 GRWD1 TADA3 MBD2 FADS3 MRPL16 NUP188 SLC2A3 BACH1 SRPRB COXFA4L3 RBM8A DNAJC5 PIM3 ZEB1 EIF4A3 DCPS BYSL YOD1 B3GALNT2 TRIM8 WRN MCL1 CAMK2N1 POFUT1 RELA NOC3L TTL ABCC4 MED27 CCNC BCAT1 ZBTB38 SLC41A1 DNAJB6 DNAJB9 NDUFA5 C4orf46 UBE2M FRMD6 TTC19 RAB7A LIN7C CDCA5 TIMP3 SRRT SAA2 UHMK1 MRGBP POLR1E CAD LRR1 SPRTN RAD54L EEF2 NUP50 GJA1 PFDN2 BICD2 AMOTL2 PCNX4 WWC2 SLC25A33 GMDS RELB CTH LNPK PARP12 POLR3C SMAP1 CKAP2L MAP2K3 MGLL CLTB HK1 NXN TSNAX GPR107 PRNP EIF2AK1 ARL4A DENND6A SCFD2 LIF AK2 TNFSF15 GNA12 PHF5A TSN MAPKAPK3 CCDC50 GSPT1 EHD4 HDGF ACACA METTL2B MYEOV BOP1 TUBB6 MRPL3 C5orf22 ABCF1 TBC1D4 FANCG TCF19 CDA ALG14 DLAT GPAT3 FRS2 PUS7 DCLRE1B ARPC2 UNKL TRA2B RPN1 RPL38 TAF9B TAOK1 ANGEL2 CCDC190 PIGA RBFOX2 LACC1 C12orf75 CKS1B PTGES3 ZRANB2 SNRPE URB2 PTPRF GRB10 EPHB4 TFPI2 BZW2 SEC62 SERPINE1 NEK7 SCCPDH GAR1 BEND7 ZC3H7B GGCT DENR BCCIP NOB1 ARHGAP18 GID8 CDC37 RNF115 NEGR1 TOB2 NOLC1 PRKCA CRY1 CHUK SPINDOC INPP5A G3BP1 SPAG1 NCS1 THOC3 STAG2 HIF1AN TERF2IP DUSP7 RUVBL1 RAD23A ZWINT MAPK14 CAMSAP1 ROBO1 VPS37B CHMP1B PIP5K1A XRCC2 MRPS5 IPO7 MRPS6 E2F4 POM121C MARCKSL1 GEMIN4 CENPU EIF3D TRIM28 MMGT1 POLR3A DOLPP1 NOL6 SPNS2 PROSER2 POU2F2 NR1H2 FANCI NUP88 UNG KLF16 STAC TBC1D9 FAM241A BRD2 SEPHS1 SNRPA1 RGMB GFPT2 RPF2 FBXO32 NUDT19 PMAIP1 FAM167A SENP5 ITPR1 NEXN MFAP3 PPIF HGH1 UBE2S EHD1 TMEM106C FBXO45 CWC15 PRICKLE1 CTPS1 PNMA2 RAB2B ABT1 PITPNB PLXNB2 SENP3 TMEM158 CYB5A ALDH9A1 SAA1 DNAAF5 PRP4K C1orf174 SLC16A3 APPL1 CDV3 PLOD2 CNIH1 SLC25A4 PRPF19 RSU1 OAF LMNB2 ABCB10 KMT5A WDR41 RAN FIGNL1 UTP6 ATF1 CLK3 MYO19 NFE2L3 CCBE1 ALDH1B1 PTBP1 CHRAC1 E2F7 EIF4G1 SEC14L1 MIMS1 PUS1 RFX5 ZHX1 DARS1 ERN1 MPV17L2 DUSP5 KPNA4 CLCN7 NAB1 DESI2 PANK3 PLEKHM1 PRPS2 TUBA1C CALHM3 TIMCC NFKBIA SAMD4A CDCA7L KPNB1 TMX3 IGFBPL1 CENPK RPL31 YWHAB PDLIM2 SUCLA2 TXNL4A TMEM9B ANKRD13A ZZEF1 MSN GNPNAT1 CDK2 BTF3 TET3 RRBP1 CD83 USP14 STX2 KIRREL1 NUDCD3 AREG PSMC3 TIMM50 DCAF7 TAPBP ZBTB35 TGFB2 EVI2B MTHFD1 HNRNPAB SLC43A3 CUL2 FKBP4 SNRNP25 TAF9 TBCE MARK2 SLC12A2 MTX3 DNAJC9 DHX16 REEP3 NAT10 USP22 TWNK DUSP14 HIF1A KLHL4 AKIRIN1 ATP2B1 ICMT HSPD1 KLHL8 ANAPC7 PRDX3 DCBLD2 SOCS3 TNIP1 CARS1 RPL10A SERTAD2 ZBTB18 ALG9 NUDT21 TMEM138 H3-3A SDC1 MIGA1 EIF5 RND3 VHL CLCN4 NIP7 HSP90AB1 AP3M2 CIAO2B DHTKD1 DDIAS WDR43 VARS1 PANX1 LAS1L ADGRG6 GTF2H2 STX7 MIB1 PHLDA2 PTDSS1 UBE2C CNDP2 HERC3 GBP1 GART DDX18 SMC5 TOR1A ARFRP1 HAPSTR1 SSH1 RBM12 SEC23B ERCC6L PRMT3 PPTC7 ELL2 ETF1 BCL7B PFKFB3 MEX3D P4HA1 AASDHPPT MTCH1 HYOU1 ZCCHC2 NFKB2 AP1AR NOP16 IL11 NDRG1 PDXK CA13 PYGO1 AFF4 SDF2L1 SLC35F5 PLPPR2 RNF126 POLR2J ABHD5 NXT1 RUMY2 CHMP2B ZBTB10 CCT8 COPS3 RNF24 SERP1 MCM2 DCXR PPP1CC RTN3 ANKRD33B DUSP22 HAX1 GMEB2 CLDN4 SNRPA TNIP2 SELENOF XRCC6 UBA2 COMMD5 PSAT1 BUB3 SPC24 PRKAG2 PDXP SLC39A6 TNFAIP2 RCC1 TMEM41A TUG1 SLC9A1 ANKRD27 TSR2 ADCY3 FAT3 BASP1 PSMC3IP TUFM IRAK1 HNRNPA0 SART3 WDR5 NUCLEOLIN ZFAND3 ZC3HAV1L TSPAN9 RABIF EIF2B3 SNRPD3 AATF JAG1 SETD7 SLC71A2 TUSC3 DNAJC8 CMSS1 PA2G4 HSPA9 CCDC47 GPATCH8 LAMB3 CDK4 SHTN1 EIF1 KCTD5 ACTN1 TAB2 MORF4L1 TMOD3 CRLF3 NUDCD1 HAUS2 GRPEL1 FOSL1 ATP1B3 CD274 PDE8A SLC25A43 CXCL8 BET1 KCTD9 PPME1 GJB2 STK40 DROSHA SPTSSA BPNT2 ARMC6 TRIM44 ERCC2 SDC4 IL24 SKP1 MT1E CORO1C PSMD11 CTNNAL1 DCAF13 TTF2 CORO1B NFKBIE HYCC1 NOL11 CDCP1 PPIA BRK1 CBL TAF7 HNRNPD PLA2G12A B4GALT5 RFWD3 CRKL MCM7 GLRX2 P3H2 ELOVL5 PLAT ZFP36L2 ME2 IER3 TRMT10A TMEM250 ZNF24 CYB5B WDR36 GJA3 CRCP ARHGAP39 RSL1D1 RAB10 UBE3C VRK1 AP1S2 MFN1 POP7 WDR70 CAPZA1 PAFAH1B2 MRPL1 ACLY NUP93 MYLK VEGFC CSNK2A1 SKAP2 MYC USP12 TSR1 EFHD2 NOP14 EXOSC5 NFYA DR1 FRMD5 TRMT61A ZFP91 WWC1 SLC37A3 ISOC1 PPFIA4 DNAJA1 UTP25 PFKP TTC33 FICD KIAA2013 FBXL12 MAP2K1 ALYREF EIF3J ANKRD52 FMNL1 ADI1 DTX3L SRM ARL5B CCT4 PPP1R2 PUM1 NCAPG2 EPS15 CCN2 CLOCK NCLN NUP205 CHMP3 RPL6 SMURF1 SRP72 RAB35 PPA1 HBEGF IGF2BP3 SMG9 CSF2 FBXO28 GTPBP6 TM9SF2 RUMY4 MOSPD1 MED1 ENO1 BIRC3 SSR3 CHIC2 FAM174C TRIM6 AP1M2 SLIT2 MCM3 CHERP ELL LYAR SLC1A5 RANBP1 TSPAN5 MRPL11 RUMY1 RGS10 LPCAT1 PDK1 NCKAP1 MTHFD1L CCND1 SERPINB9 ASAH2B HSD17B10 RRP15 URB1 RAI14 RPIA NSUN2 SSRP1 PRRC2A KCMF1 GRHPR OAT ELOA FTSJ1 STC1 ENOPH1 DUSP12 IFT56 HOXB9 NUP62 USP10 ARHGDIA C5orf15 ABITRAM CCDC124 UBE2D4 MPHOSPH6 LDHA PLSCR4 MRPL4 LBH RBPJ DDX39A ARL6IP6 POLD1 SRF ZPR1 EXOSC9 GATAD2A ARHGEF3 SLC25A22 CHSY1 CCT7 FZD1 AEN ATAD3A FAM114A2 BIRC2 PVR DTL PTP4A2 EIF3B EBNA1BP2 TGM2 IL32 HECTD3 MSANTD3 NUP85 LDLR CCDC86 PRKAR2A SMARCA5 TM2D3 PGAM1 KIF5B ODC1 LRRC42 C2CD2L ANKRD1 TCP1 TRAF1 DOK3 AFG2A FPGS TBL1X TRMT6 FOXK2 JOSD1 PSME3 PYCR2 ADRM1 LYSMD3 DPM1 IFRD2 UBE2J2 IARS1 TMEM64 SSBP4 GLUD1 RSL24D1 DIS3 NUDT15 CCN1 GMFB TRIP10 LZIC PPP1R15A NOCT PATL1 AJUBA YWHAG MGAT5 RBBP4 UAP1 EPOP H2BC12 INPP5B RAB12 EHF LUC7L2 TMX1 CCDC137 EIF5B CENPQ DAP3 CAV2 LYRM4 PABPC1 BNIP3 PPP1R15B SLC7A2 SYNCRIP STX6 PES1 PPP1R3D NIPA1 YDJC VAMP7 SLC20A1 STRN4 PCBP1 EEF1AKMT3 OGFOD1 C1QBP CHRNB1 POLR2H CRK TTC7B CPED1 PHB2 ELK4 B3GALNT1 SLC25A37 VEGFA PALLD TBC1D25 NOTCH1 DDX21 MAT2A CDK19 ATF4 MTX2 SLC7A1 FAF2 RPL32 CLIC1 RNF38 TMED4 RRP9 CSK PTX3 MRPL37 MGAT1 NET1 EPHA2 ATG4D BZW1 TNPO1 DVL1 IVNS1ABP AOX1 DKK1 PUM3 RMC1 PCGF5 PYGL GEM BNIP2 SRPRA HNRNPC HSPA8 EZR PDXDC1 YRDC SYNGR2 LRATD2 ASB1 TRIP13 MBNL1 ASH2L SLC39A14 PFDN4 ADPGK SLC25A5 TACC1 UTP4 GTPBP4 ANKRD28 PLAU PAG1 YARS1 PLA2G15 OGFRL1 MAK16 CD59 ROR1 FBL NABP1 MORF4L2 NEMP1 OAZ2 WNK1 ENTR1 MFN2 ZFAND5 MDM2 GNA13 HPS5 TMED5 RRAS2 GNPAT HADH CD55 COMMD6 KIFC3 GOT2 PAK1IP1 FSTL1 SBDS MYBBP1A NRAS SENP2 TTC9C BOD1 CCT2 MTHFD2 TACSTD2 NOC2L FEN1 WSB2 SCRN1 DCTPP1 B3GNT5 PABIR2 ERRFI1 WDR3 PIM1 MRM2 LRP12 NFATC2 XPO7 CTDSPL EIF4H NOG G0S2 PGM2L1 ARHGAP26 HECA CSTF2 INSIG1 KCNJ14 NBN HK2 ILF2 DKC1 RAB11FIP2 FARSA TNFAIP3 PWP1 ARPC4 CCNH RIOK1 AGPAT5 CFL2 PDGFC TOMM40 CDC42EP3 ZNF777 GFOD1 DDX3X TFRC VPS4A LOXL4 ALCAM MAFF TMC7 ADM EVI2A ITPRIP YWHAH APBB1IP RPL35 NFKBIB MT2A MCFD2 ALDH6A1 ILDR2 IGFBP3 EIF2A CLPTM1L NPM1 RAPGEF1 DAP COX4I1 MICU2 CLDN12 YWHAZ CPSF7 GSS PURB CCT5 CDK6 TNFRSF10D HSBP1 MRPS10 VAPB MBD4

Column: mmc5.xlsx-siRelB_RNAseq-siRelB_Up
Genes (556): IFT22 PNKD SMIM13 FDFT1 MCL1 TAF11 SESN3 NECTIN3 IFI6 SAMHD1 KRI1 PDCL C6orf62 SUV39H1 KCTD10 COL12A1 CRIM1 ADAM15 LBR GPCPD1 CYCS GEMIN5 SLC22A5 DDX46 CLTCL1 BRF1 GTF3C4 ALS2CL PRPS1 HM13 ANKRD34A ACVR2B PSPC1 SH3RF1 E2F3 BDNF IFFO2 ZFR NECAP1 NNMT TONSL GSTO1 FDX1 DOK3 MMADHC NPHP1 FAM135A RGS4 WDR46 CPEB4 EDNRB LMLN HEG1 PTPN13 CDC34 SYNPO GGCT OSGIN1 ICAM1 COMMD2 PIMREG PSENEN ADGRE5 PTPN12 PAFAH1B2 ADAM9 TAP1 GABRE GALNT2 PHETA1 TMEM11 TRIM37 EMD NUDCD1 STIP1 MRS2 ID3 ZNF850 CIAO1 ANKRD9 MAST3 RIC1 YTHDC2 PSKH1 KRT81 TDRP PEX5 TNFRSF10D PHLDB3 AMMECR1 ARF4 RAD54L2 RAB8B TACC3 UBL3 TNPO2 SMTN CLU RPL22 VPS33A CD82 BRWD1 FXR2 BTF3L4 FAM111B BRD3OS SPIRE1 TRABD2A AEN GORASP1 ZNF367 RC3H2 RAB21 HMGCS1 E2F5 ISG20L2 ACBD5 RNF149 PSG4 EMSY ATP5PB TMEM14B HNRNPUL1 SPRED3 PRPF3 SLC30A7 NKIRAS1 DNAJB4 GPAT2 EVPL FBXO48 RRM2 TPP2 RFK DRAM2 CDC6 BBS12 PLAC8 GCA AGO2 TRMT1 UBN2 NFKB2 SYS1 GET3 TRA2A TMEM64 HSDL2 AASDHPPT BRWD3 RARS1 IFT88 MRPS33 AAMP ZNF37A RBMXL1 PSRC1 WWC3 DLC1 GALNT3 AJUBA NFE2L2 CNTNAP1 ARL1 DPH1 CTXN1 LPIN2 SUPT5H MARS2 TTC12 PIAS3 QTRT2 NUDT16 ACO1 TEDC1 SSB CCDC107 PLS1 CARNMT1 CCNE2 PPP2CA NAA15 CYB561 IPMK ZBTB18 C1GALT1 SLC5A6 SAP30L RPS27A CEP89 ANGEL1 AKR1B1 SLC35F6 SLC25A13 TRIB1 NFKBIE CCT2 THOP1 MED20 ADIPOR1 VASN PLK2 PPIF KDSR HELZ2 KIF18A TFAM IGSF8 ISCA1 HSDL1 MRPL13 ZNFX1 AP2S1 BCL2L12 TRAPPC14 ABHD17A POMT2 HIKESHI EXTL2 SNPH DKK1 DUSP23 CSRP1 RPA1 KMT2C RUSC1 CSTF2T USP38 DCUN1D1 MED19 CYC1 TRIM56 ERF RPS7 MAP3K9 AMD1 KIF18B LMO4 SCN1B INTS5 IPPK RIPOR1 IL11 NSA2 ZNF326 UHMK1 POLR1C ARHGAP23 H2AX TEX10 SOWAHC CHPF TMEM201 C2CD2L WWC2 IRGQ UBXN11 TMEM59 LRCH1 SERBP1 MPLKIP EEF1E1 ERAP1 LTB4R LAYN TM9SF3 BBOF1 EIF4E UTP11 EIF3E TRIM11 JAGN1 PIK3R1 PAK4 EDEM3 THEM6 BAK1 MORN2 POLD3 CHCHD3 QDPR ID1 SCO1 RPS3A GPRC5A MAPKBP1 TST R3HDM4 ZCCHC17 LARP4 BYSL PPP1R9B KIF3A YOD1 TGFBI IKBIP POC1B PGM2 CTU1 EI24 POLR3F TAF5 AOC2 SLC35B4 EIF2S3 SWAP70 MND1 CLOCK ADO SLC12A4 UBL7 MYCBP STARD7 SH3BP5L ZMYM3 TMEM209 BLCAP HAT1 RHOC TCIRG1 PAK1 BTN3A1 PCDH7 SF3A3 AP2A1 TGIF2 WDR76 EIF2S1 ANP32A WDR90 CDC14A DPCD NCEH1 ANKRD46 SLC4A7 PDE4DIP POLR1F WEE1 CARS2 NHLRC2 TP53RK FBXO8 CYBRD1 BKGD TMEM167A ZDHHC11 CFAP44 MAP2K3 TINAGL1 MAP3K14 GCC2 MAP1LC3B ATP6V1D ULBP2 HNRNPA1 PPP1R16A SPCS3 GBP3 INTS8 WDR54 YIPF6 ASIC3 ARRDC3 SCAND1 CCHCR1 PRCC ZC3H18 SPTAN1 GPATCH8 AVL9 ZDHHC3 EPDR1 GGCX KMT2B PDE4B RNF167 OXSR1 TDRKH COL4A2 PIM2 ODF2 PDRG1 CXXC5 DIP2B ANKRD42 DDX52 RBM7 SLF1 PDE12 ARMCX2 CGAS TNFRSF12A MRPL18 CHID1 MYO1B GCLM ERCC2 GGT1 LEPROT NUDT4 IRF3 POLE3 SGPL1 WBP2 MED9 PSMB2 IL6ST ORC5 MATCAP2 USP53 CWF19L1 SLC36A1 SLC17A9 TMEM63B HIBCH COQ10B VKORC1L1 RBSN GIGYF1 ACAP3 PRKACA REXO2 CHORDC1 HIPK3 SCRIB LRWD1 ZNF383 KATNB1 CHAMP1 ZBTB5 PACSIN3 PTCD3 MMP14 ZNF175 VSIR RPL24 KBTBD6 SNX16 SETD1B CCN2 CETN2 RBM22 MASTL FAM234B SACK1D NEK2 BCL10 KHSRP URM1 EHBP1L1 GALK1 FKBP4 ORAI3 DNAJC2 GMFB SEMA7A TRAF4 PTX3 ARRDC1 DCAF16 SEC24A MYL9 H2AZ2 TBC1D13 ARL5B DAGLB POLR3G DUSP6 CCNJ TBC1D2B PTTG1IP MOK TBCC RMDN3 EIF4A2 MAFF GPX3 CYBA ZRSR2 MFSD2A PPP4C NCKAP5L RHPN1 ANKFY1 CSNK1D SOCS5 SNX12 SKA2 MAP3K1 PDE4D PURA STMN1 DCAF13 ATOSB USP33 CDC25B GGA1 MGME1 HNRNPU TMEM132A PITHD1 MIER1 NIPAL1 PPP2R1B SOAT1 PRPF38A THNSL1 CDK1 NACC2 CHTOP TRMT10C WDR19 ATP6V0B CHIC1 AGRN EFEMP1 TPRA1 NDC80 FHIP2A ZNF644 HSPA14 STK38L FLNC SP110 MRPS30 PHLDB1 DPY19L1 TMEM231 SEC61A2 CELSR2 ACTR6 METTL1 TRIAP1 GPN3 NXF1 RSBN1L AGTRAP MLF2 LMAN2L ARL6IP1 CGN HMGN3 SACM1L ZNRD2 CPEB2 JMJD6 DDX56 ADGRG6 DNAL1 TMEM177 POLR1E TOMM34 DCTN3 RIDA ABI1 ZER1

Column: mmc5.xlsx-siRelB_RNAseq-siRelB_Down
Genes (1090): TMED2 TRPM7 VEGFC EML4 NIPSNAP2 RNF130 RAP1GDS1 GLS CSK E2F6 DNAJB12 AK2 TBK1 CUL7 CAST RASSF3 MYADM ATP1A1 C5orf24 CHSY1 ACTN4 CLPTM1 SIPA1L3 ADGRG1 CRACR2A GOLGA7 TGFA GRB2 SFPQ MSANTD3 AFG2A THBD PTMA ZNF721 THSD4 AP3D1 GRK6 PABIR2 CSDE1 RTN2 AP5S1 ABR EPHB4 TIAM2 TGFBR2 USP40 DDR1 UBE2S DDHD2 POGZ NRP2 HDAC9 OPHN1 HMGB1 HSP90AA1 RHOBTB2 PACS1 PTPRA TGOLN2 FAM120A SEMA3C WSB1 UBE2L3 CNDP2 BMAL2 ABCF1 CDCA8 JADE2 SMURF1 BRD9 NSMAF RAB7A MPZL1 ACTR3 ITGB5 CKAP4 GXYLT1 FN1 FAM219A ASF1B TMEM129 PARVA TTC7B PPIB MICB KIF20B ENDOD1 UFSP2 PALLD YBX3 GNPDA1 GLI2 IFNGR2 MAN2B2 VEGFA FAM114A1 YWHAH SNTB2 RTN3 DAP BCL2 PEMT B4GALT5 ABLIM3 TIMELESS BMPR2 GTPBP6 PGM1 PNMA1 TP53BP2 ARHGAP31 PPP3R1 VPS35L MAP1B TBC1D9 WBP1L CAVIN1 DOCK10 PRSS22 RAB11FIP1 DOCK5 GPC1 RAD54L NDEL1 CREBBP KIF5B CDKN2C DIAPH1 PAPSS2 SNX9 B4GALT2 IDS TMED5 CYB5R4 POLDIP2 TAF9 LRFN3 DUSP4 SRP9 METTL9 GLE1 MLXIP SLCO3A1 KMT5A CTIF RSU1 SYNJ2 AFDN TRIP13 LMNA SLC9A1 EIF3B ENPP1 BIN3 USF2 SLC37A2 ITGA6 TMCC3 MRPS6 IL17RD TCF3 APCDD1L TNRC18 PRNP RCSD1 FUT8 C5orf22 DEK UBQLN1 ZCCHC2 TANC2 ELK3 BCAP29 GRB10 SLC37A3 TENM3 ACTG1 DOCK1 SLC9A7 MBP EIF5A2 CREB3L1 SHKBP1 RAB2A CAMK1D B4GALT1 MYO5A HDGFL3 CMTM3 MORF4L1 MAD1L1 TMEM245 SHLD2 THRA DVL1 EMP3 EHD1 AFF4 PHF2 HMGN4 ARMC8 AP1S2 HDLBP THBS1 NR3C1 TMEM164 MFHAS1 CORO2B HECW2 SCAMP4 CCDC15 CDC27 TIAM1 REXO1 VEZF1 DNAJA1 HADHA CHD1 MRGBP TACC2 PCDHGB2 IRAK1 TSR1 ABHD5 DNAJC6 BAZ1A WNT9A SCOC AGO1 PIK3CA ZFYVE21 MBD5 PRDM4 OSBPL11 DENND1A ARPC5 MKNK2 STK24 ASB2 ARHGEF3 GSN DUSP7 TACSTD2 PGAM5 NIBAN1 AHCYL2 RAB31 SPIDR CRLF3 ANKH TIMP3 TMEM170A IMMT RAD21 EMB RALGPS1 STK3 REPIN1 TGFB2 MAN1A2 WBP11 HSD3B7 PERP DUSP5 WNK1 AMOTL2 PRELID1 TLN2 RNF115 NET1 MAFG BCL7B RBM3 PKP4 SRM SNX21 PLEKHA3 MRC2 OPA3 OGFRL1 NDRG1 GBE1 HEXIM1 PHACTR4 SUFU PPP1CA CAND1 GMDS RCAN3 WWP1 CDK16 GNB4 SUMO2 RAB12 TMEM250 PTPN9 PKP3 SCAMP2 OPA1 MYO9B CSNK2A2 DHRSX SNX6 LPCAT1 DIAPH2 TENT4A RIN3 LPGAT1 RPL7L1 PHF19 TNRC6C SLC41A2 CHMP3 PCGF5 COPG1 ZNF680 MBD6 PCBP4 USP22 LRRC61 DNM2 P2RY2 UNC13B LIMA1 RETREG2 TUBB ZNF714 SPRY2 TERF2IP SVIL CCP110 ANKRD52 AREG CEP55 VTI1A MED22 SPRED1 NUP50 NPAS2 LARP4B ANTXR1 VPS8 ARHGEF11 FAM20C PTPRF MEGF9 SPNS2 EIF2D BUD13 TUBB6 TET3 UQCRC2 ZFP36L2 WIPF1 CLIP1 PDSS2 RAP2B MAP4 FANCD2 FARS2 FOXK2 CDA PPARG GCN1 GAS6 SLC43A3 ST3GAL2 SCD MARCKS COL13A1 SRPK2 MFSD12 RANBP1 GOLGA4 SSH2 EDIL3 DALRD3 EIF2A EXOC5 CALR CELSR1 ZCCHC7 TPM1 PRR3 YWHAZ TMEM214 SRP72 MED14 CEMIP SH3TC2 MSRB3 KLF6 CD55 DGKZ CHST11 GPX7 RAD23A CALU MZT1 OLFML2A MAML2 TSPAN9 ATXN7L3B AHNAK CTNS SENP2 GNAI2 CMSS1 LRRC58 CDC50A LSM5 AHCYL1 NRAS SLC44A2 TGFBR3 ITGA2 PTGR1 FRMD5 ZNF395 YWHAG ECE1 FAM168A PHTF1 ANO6 NFIC SCARA3 NCAPG2 ZNF777 SDC4 SMARCA4 PFKFB4 TBC1D25 GLOD4 AFAP1 ZNF532 MARK2 ITPKB WASF2 TRIOBP LITAF NUDT15 CPLANE1 EFHD2 SAMD4A CHMP2B PPM1A OTUB2 CD2AP RBMS1 MAPK13 AFAP1L1 ZDHHC4 RHOD PTEN COMMD7 GINS2 SCARB2 CCBE1 ARPP19 DYNC1LI2 ZNF704 DUSP22 PXDN NACC1 XPR1 JOSD1 SRD5A1 UBE2F KCNN4 CPED1 ARF6 PAK1IP1 SHTN1 BUB3 CASK CTBP2 MAPK14 RHOB CHST15 LTBP1 PLEKHB2 SUPT3H GNB1 POMGNT1 ZDHHC18 OAT PGAP6 PTPN2 RAN PFKL EIF2AK1 MED16 ARRB1 GLO1 F2RL1 SLC38A12 SORCS2 GLTP TFPI ZBTB38 SLCO4A1 USP19 RBMS3 POFUT4 EPHB2 STAC AZIN1 MVB12B CAMSAP2 PODXL KCNQ5 TBC1D22A FXN PRAG1 VEZT IARS2 PSD3 PRR11 NMT1 MAP4K4 SF3B1 CHRAC1 ESYT2 OSTM1 LHFPL2 CAV1 B3GNT5 CLMP MINPP1 SUCLG2 RAP2C NDRG3 MRPL37 CCNJL SGPP1 BACE2 FNBP1 ZNF146 OSBPL10 SNAI2 SSU72 TRERF1 SMYD3 PDGFC GLUD1 H2BC12 HS3ST3B1 TNIP1 BOD1 AURKA EHF SLC25A43 RASA3 AREL1 POGLUT3 CRTC1 LCP1 PLCL2 JDP2 PFKP PDCL3 STC1 PNPLA6 E2F7 EMP1 SERTAD2 NRROS FLNB HMGN2 CCNY MACROH2A1 CSTPP1 ALCAM GNA12 ARHGAP22 GABPA KRT7 CA12 CIZ1 DELE1 PITPNM2 FUT4 EBPL COPG2 CCDC50 TNS3 VPS53 FZD6 SRPRA BCL9L SEPHS1 TCEA1 PLXNA1 G3BP2 PPL F2RL3 CCDC47 MYOF CELF1 PRKACB EXOC4 HPCAL1 PLXNA2 PANX2 USP14 GFM2 ANGPT1 PCTP TRAM2 GALNT12 ARF3 CRTAP SETD3 SNX5 ZNF621 EFCAB14 SLC35F3 FARP1 FAM20B PDP1 BRD2 CLIP4 AIDA MGLL ZNF787 GALNT11 TNPO1 TRIM47 APOL6 NDE1 NCK2 BNIP3 CASP7 DCBLD2 CCNYL1 ACLY CFAP97 WNT5B USP9X OSBPL1A USP11 PPIL1 JAG1 NPRL3 FILIP1L NFIX CCDC3 ANK2 MSN ROCK2 AGAP1 DAG1 GTF3A KLHL4 PDIA4 PTBP3 FAM171A1 HP1BP3 NCS1 DLG5 ANKRD28 KCTD12 NSD2 RTN4 ADK SLC39A6 DIAPH3 EIF4G1 CTDSPL PRKAG2 RBL2 PAFAH1B1 ZBTB7A PIAS4 MMS19 GJA3 CDC42EP3 ABCC10 GRK2 ADSS2 KCMF1 TIMP2 PAN3 SEMA4D ANAPC1 GNPTAB APPL1 TBC1D5 RNF145 DNAJB1 SYNE3 HMGA2 KIAA1549 SF3B2 PRRC2A GDI1 UAP1L1 CCN1 VANGL1 GNAO1 CLIP2 POLA1 COMMD8 TAOK3 YEATS2 DOCK9 ATP8B2 FBXW8 SOCS1 SGMS1 PRKCA IGFBP3 ITPR3 TRIM44 HAS2 USP34 H6PD FCF1 L1CAM SLC11A2 TUBA1A LIMS1 ADAMTS12 OTUD4 NEK1 GALNT7 TAX1BP3 ARL15 NDST1 TMEM158 CUX1 ARHGAP18 TRIM8 CPNE1 DESI2 RAI14 PIGB NOTCH1 SPPL2A DNM1L PUDP BTBD1 DOP1B KDELR1 TMOD3 TBC1D1 SLC38A1 PRMT6 TGM2 RBFOX2 AHNAK2 H4C9 UBASH3B GRIK4 TMX3 EIF4G3 EFNB2 CDCP1 ZNF114 KIAA0930 RYBP UTRN FAF1 ADORA2B TMEM216 PABPC4 KLHL29 CCL28 SRSF4 C2CD2 LMNB2 ILDR2 ZBTB43 URB1 GPR176 STAG1 AK3 DPYSL2 ERCC6L2 UXS1 CENPK TBL1X SH3BP4 FSTL1 CARMIL1 TMBIM6 ZNF703 CDK6 RELB ZNF804A AGPAT3 FLRT2 PIP4K2A ARHGEF1 MARVELD1 GALNT5 STEAP3 PRXL2C TTC7A TBC1D4 HSPA5 EEIG1 FOSL2 TM9SF4 SLC7A1 TMEM183A MAN1A1 SH3D19 YIPF5 EDEM1 IPO9 AKAP12 FBN1 GEM SLIT2 DGKD CDK5R1 SLC2A3 MCOLN3 PRKAA1 HIC1 SNRPA1 NADK SMARCB1 PTP4A2 SH3RF3 CDK12 VSTM2L MAP2K1 MAEA SH3GLB1 CHTF8 PTPRE ACTR8 EDN2 IL15RA TBC1D9B NHSL3 ADCK2 ELF4 CARM1 UBE3C MTDH MAMLD1 ATAD1 FRMD4A DDAH1 DSP SKIC3 CALD1 TAF5L RRP1B PDK1 CCND1 NGFR ARSJ DENND5A RRAS2 AK4 BHLHE40 PLEC PLPPR2 RPS6KB2 OFD1 ACACA CSF1 RAC1 HEBP2 IL1R1 ARL4C STX17 EXOC6 MRPS27 ARSI LAMTOR1 RNF4 MYD88 PANX1 SSH1 CDH4 JAZF1 STN1 HSPA9 GCNT2 ATP2B4 MTFMT KAZN FBXO17 EGFR PITPNM3 PRKX SUSD1 ANP32B COL6A3 LEPR NXN PDHB NME6 MACF1 MAL2 TNFRSF10A SMARCD1 EEF2K TSNAX VPS36 SZRD1 ACTB GTF3C6 ILRUN MON1B CRTC3 CTSC CORO1C MICALL1 TCOF1 ITGA3 PLAT HIF1A TGFB1I1 HSPD1 SEC24D LIMK1 CSGALNACT2 SAE1 SACK1H LRRFIP1 DCTD RDX PBRM1 FZD8 CFDP1 ZNF138 OGDH SHMT1 ZNF317 CMPK1 ACBD6 ACAT1 CKS1B STS INSR DPP3 FAT4 RABGAP1L APBB2 THAP12 PMP22 DPYD ANXA3 ATP9A STX3 DSE ABCB10 SCFD2 DICER1 CHST10 NR2F6 PTBP1 IARS1 FBXL17 CDK14 TFDP1 ZFP90 IQGAP1 RIN2 ATL1 ERRFI1 EXT1 TMEM44 SMURF2 GTF2I KLF13 DNAAF9 TXNRD1 CABLES2 PGGT1B DCPS NCF2 SDC1 XRCC5 RND3 PCBP2 MREG MFSD6 CRACD TMEM185B NADSYN1 PRKAR2B CUL1 EPS8 STARD3 RBBP8 NEGR1 HIPK2 AP3S1 PRKAR2A YEATS4 ZNF598 PSMG2 BMPR1A SMPD1 MYH9 FOXN3 FOXRED2 ACTR1A RNF135 FAM53B P4HA2 SMPD4 PDE4A ERO1A PRR14 KLF4 S100A2 C18orf54 VIPR1 ROR1 EXOSC1 VAPB ZEB1 DCAF7 BICRAL NOL11 SERPINH1 SLAMF7 SCRN1 CNOT8 VGLL4 CDK4 SERTAD4 MLLT1 ZNF385A MTHFD1L PHLDA1 PRMT2 MYO19 CNIH3 PTPN21 TMEM41A LIF SUDS3 TTL TPM4 UBE2E2 BLTP2 ANXA4 C6orf120 IGF2BP2 CLDN4 CENPQ SRSF10 PPP6R1 STK40 NFYA PLPP2 MORC4 PIP4P2 CPPED1 STX2 NPLOC4 PRXL2A LOXL4 TPM3 MTCL2 NCOA3 WRNIP1 FBXO27 CD276 GOLIM4 RAD51AP1 NOTCH2 PLEKHM2 TRIB2 SLAIN2 KDM4B NFATC2 RAPGEF1 ULK3 C11orf24 PSMD11 COPS7A KAT2B ZNF430 RAP1B COL8A1 BAG2 STAT5B ME1 BCKDK DNAJC8

Column: mmc5.xlsx-231_EZH2_pos_siRA_siRB-siRelA_Down_Only
Genes (405): GRWD1 NUP62 ARHGEF2 ALDH6A1 PPIF OAT TAOK1 C4orf46 POU2F2 MBD2 EIF2AK1 FAM174C PGAM1 MTHFD2 USP12 HAUS2 DUSP5 MORF4L2 ME2 WDR70 TSR2 PRP4K TAF7 RAB2B INPP5A AEN LRP12 KCTD5 SENP2 PURB GJA1 DDX21 TSNAX NR1H2 CCDC124 UBA2 NUCLEOLIN TOR1A RNF38 GTPBP6 DPM1 STX6 RFX5 RAB12 PHB2 ARHGAP39 FRS2 SERP1 ABITRAM TUG1 MGAT1 HK1 TARS1 CA13 FBXL12 RANBP1 BICD2 TRIR NONO STRN4 SKP1 PAG1 AASDHPPT GGCT AKIRIN1 TAF9B MAT2A ALDH9A1 DKK1 ANKRD13A GPR107 SNRPA1 AP1S2 HSBP1 DNAJA1 NUDT21 MFN2 SRPRB BCCIP ADAMTS6 BNIP2 RNF24 RABIF WDR36 DNAJB6 SLC39A14 CFL2 ARL5B GEMIN4 NUP50 CSNK2A1 FEN1 CHUK C1QBP PDXP CLDN12 TBCE CDV3 INSIG1 NSUN2 RUMY2 BIRC3 FAT3 AGPAT5 COMMD5 FAM114A2 AP1AR ROBO1 ANKRD1 DARS1 NEK7 SLC25A43 CUL2 EZR POLR3A YARS1 EVI2A PYGL GPAT3 DLAT E2F4 POLR2H SEC62 PUS7 HDGF DDX39A EPHA2 STAG2 ESCO2 LYAR ZBTB18 IFRD2 GSS KCTD9 PHF5A PFDN4 ZFAND3 CAPZA1 AOX1 ITPRIP DROSHA CDCA7L KMT5A COMMD6 ENOPH1 GBP1 TMX1 SCRN1 C2CD2L CRKL MBNL1 NIPA1 PANK3 PCBP1 NFE2L3 UTP25 LZIC HAX1 SLC25A37 THOC3 CLTB WDR5 GTPBP4 NDUFA5 GNPNAT1 RAB11FIP2 NOL6 HERC3 MIB1 UBAC2 RPIA BOP1 NPM1 GNPDA1 WDR43 ELL CIAO2B KIRREL1 TMEM9B LDHA ARPC2 VARS1 DNAJB9 PIP5K1A VPS37B ABHD5 PYGO1 TRIP13 BPNT2 DCAF13 IER3 TMEM138 VAMP7 PTX3 SLC1A5 PLSCR4 CLIC1 DKC1 AP3M2 FTSJ1 MDM2 PFDN2 ZHX1 REEP3 CACUL1 INPP5B DCTPP1 SENP3 GPATCH8 MFAP3 DHX16 TMEM109 TACC1 PCNX4 SPC24 GNA12 NABP1 CDK2 DTL MYEOV MCM2 GID8 MT1E BCAT1 AK2 CXCL8 CSF2 TOP1 NUDCD1 URB2 TMED4 ARL6IP6 SPTSSA RBPJ PITPNB DPH7 MBD4 ARMC6 DNAJC5 WDR3 RAB10 RAB22A HSP90AB1 RUMY1 PLA2G15 EIF2B3 PES1 SLC71A2 NFKBIB CHERP TCP1 RNF126 NFYA RSL24D1 MYBBP1A SART3 ILF2 MSN XPO7 CRK EIF5 CLCN4 SUCLA2 ALG14 LRR1 PTGES3 CENPQ LAMB3 RSL1D1 SERTAD2 DNAAF5 NBN DENR ANAPC7 RFWD3 JOSD1 FARSA KPNA4 NIP7 P4HA1 HGH1 KLHL8 ZPR1 PUM3 USP10 B3GALNT2 BACH1 ARHGDIA CLK3 PDK1 FBL HNRNPC YWHAZ PVR SERPINE1 ELF4 GATAD2A SLC20A1 ATP2B1 POM121 SELENOF TAB2 AJUBA MRPL1 CYB5B ABCB10 CAV2 PABPC1 ELK4 TNFAIP3 MRPS10 EBNA1BP2 ZEB1 CBL DCXR DCAF16 CD274 CCDC190 TOMM20 TM9SF2 HNRNPA0 LYSMD3 TOB2 ELOVL5 CCDC86 PRDX3 SPRTN EIF2S2 CTNNAL1 RBBP4 PMAIP1 TAPBP TRMT10A PRMT3 BYSL PPP1CC TSPAN5 DR1 FPGS DOLPP1 PPME1 TOMM40 ZFP91 SLC41A1 TERF2IP KIFC3 FBXO28 STX7 SLC37A3 CCT8 CCT2 MAK16 UAP1 ACTN1 LIN7C NOLC1 TGM2 MIGA1 UTP4 UBE2M HK2 GART TFRC GMFB TRMT61A SYNCRIP RBFOX2 DENND6A SOCS3 ZWINT RUVBL1 FAM167A IGF2BP3 BCL7B TRMT6 PWP1 SSR3 TMEM106C PGM2L1 SAA1 PSMB6 CDCA5 ICMT ALDH1B1 TADA3 CHMP1B MRPL16 BTF3 CCNC SRP72 PAK1IP1 HIF1AN ZCCHC2 CRCP PSME3 RELA KLHL4 DDX18 CDA ERCC2 POM121C PROSER2 SRM ADI1 PUM1

Column: mmc5.xlsx-231_EZH2_pos_siRA_siRB-siRelB_Down_Only
Genes (357): MAEA SPRY2 PHLDA1 LRRC61 GALNT5 CSDE1 ROR1 PALLD RBMS3 RCAN3 SUPT3H ZNF598 APOL6 NDRG3 NMT1 CAV1 ACLY CALD1 ATAD1 MAPK14 EXT1 PPP3R1 OTUB2 GMDS FAM120A TGOLN2 CAVIN1 CTSC SHMT1 PLCL2 SUMO2 ZNF721 ADK CHD1 ASB2 YEATS4 EXOC6 ARF3 PLXNA1 METTL9 BMPR1A CRTC3 ITGA6 PIP4P2 GXYLT1 RNF4 TAF5L LEPR OPA1 LRRC58 ANXA3 CLIP4 GBE1 ARF6 TPM1 HADHA MICB AHCYL1 POLDIP2 NPAS2 ANTXR1 IL1R1 SRPK2 WBP11 USF2 CLPTM1 RNF145 SNTB2 NDEL1 EIF2D PLEKHB2 IFNGR2 GCNT2 TFPI SH3BP4 RBM3 MRC2 SETD3 VANGL1 CPED1 B4GALT1 NIPSNAP2 YEATS2 SNAI2 SSH2 FAF1 NDST1 DYNC1LI2 YBX3 PHACTR4 GLTP TCEA1 DNAJC6 ANO6 DIAPH3 PHF19 TRERF1 KCNN4 TANC2 RIN2 MLXIP EXOC5 UTRN ZNF787 ITGA2 AP3S1 THSD4 ENPP1 MAMLD1 PTPRA OGDH EPHB2 CSF1 NOL11 EPS8 PPP1CA EIF4G3 TGFBR3 STARD3 DPP3 G3BP2 FCF1 F2RL1 CDC50A PSD3 CUL7 MREG CCDC47 FN1 CEP55 SUSD1 WBP1L PDP1 DNM2 MTCL2 CPNE1 SPRED1 IL17RD ABCF1 ITGA3 EMP1 ITPR3 PGM1 GLS SCAMP2 ACACA MYD88 RBBP8 PRAG1 BAZ1A SGMS1 MAML2 RBMS1 VIPR1 TRIM47 POLA1 CNDP2 BMAL2 ZNF714 ACTN4 TMEM214 LIMK1 UQCRC2 MAP4K4 JAZF1 CELF1 AZIN1 EDEM1 NUDT15 GALNT7 TMEM129 STAT5B TRIB2 ZNF395 STS EIF5A2 PAPSS2 CREB3L1 BHLHE40 UBE2E2 ZDHHC18 AIDA SIPA1L3 AGAP1 SLC38A1 DIAPH2 CRLF3 ULK3 HSD3B7 CRACR2A TACC2 XPR1 S100A2 TTC7A YWHAH ATP2B4 TMEM170A DCTD COL8A1 GPR176 SMARCA4 MAP4 PODXL TPM4 HDLBP STX17 TMED2 CDKN2C MYH9 B4GALT2 STX2 GLO1 SMYD3 TMBIM6 TENT4A CCL28 ILRUN SYNE3 ARHGAP31 COPG2 CCP110 SLC9A7 AHCYL2 IQGAP1 EDN2 ZCCHC7 HIPK2 TIMP2 PTPN21 USP19 AP3D1 DUSP7 TENM3 HSPD1 ADGRG1 CORO2B CRTC1 PPIL1 ADORA2B SF3B1 GRK6 CTBP2 DUSP22 FLNB CSTPP1 PARVA CRTAP PTEN TM9SF4 AGO1 SH3GLB1 GINS2 HAS2 ARL4C LARP4B MTDH MED14 SLC11A2 LRFN3 SMPD4 SMPD1 CKS1B PACS1 TRAM2 ANKRD28 MARK2 SZRD1 SRD5A1 TRIOBP PRELID1 XRCC5 ALCAM FBXO27 HMGN4 PTPRE SAE1 SGPP1 NCK2 BCKDK SPIDR STX3 ELK3 CNIH3 MARCKS UXS1 MINPP1 TIAM1 SCARB2 COL13A1 AURKA CHST10 SMARCD1 FOXRED2 PRR14 SH3D19 OPHN1 CSNK2A2 SLC9A1 POFUT4 ZNF317 TTC7B MEGF9 POGLUT3 ARPP19 HMGB1 WSB1 CSGALNACT2 OSBPL11 PDIA4 MYOF PTMA SLCO4A1 TIMP3 ABCC10 SCFD2 SLC38A12 DICER1 GSN ZNF532 SH3TC2 MFSD12 PIAS4 TGFBR2 HPCAL1 CARM1 C11orf24 SH3RF3 FILIP1L MSRB3 AHNAK VEZT ARPC5 ST3GAL2 FAM219A NADK SCOC ARSI MZT1 FAM20B COPG1 SCAMP4 ACTG1 DAP CCNJL SRSF4 VTI1A FBXW8 ZBTB43 PANX1 DNAJB1 HMGA2 TBK1 TBC1D22A IMMT NSD2 MGLL IPO9

Column: mmc5.xlsx-231_EZH2_pos_siRA_siRB-EZH2_siRelA_Down
Genes (160): SPAG1 CDK19 RAPGEF1 MYC CCN2 IGFBP3 DCAF7 ILDR2 ODC1 MFN1 SETD7 TMEM41A TRIM6 EIF1 WWC2 KCMF1 PSAT1 SRF TCF3 PTBP1 LBH CLOCK SERPINB9 MEX3D EHD1 PFKFB3 TRAF1 ELL2 NFKB2 CNIH1 PLA2G12A GFPT2 RRBP1 KIF5B SMAP1 B3GNT5 GJA3 PLAUR PPTC7 PDXDC1 PPP1R2 ZC3H7B B3GALNT1 ANKRD27 NUDT19 ADPGK TMEM64 BNIP3 SPNS2 SLC35F5 TRA2B SENP5 NOG BZW1 PHLDA2 CSK CLCN7 G0S2 HYCC1 SLC25A33 H3-3A GRPEL1 MCFD2 NXN CDC37 AATF DHCR7 TSPAN9 NCS1 EPOP TNFAIP2 ZFAND5 CCND1 NCKAP1 PARP1 NOTCH1 ARFRP1 NXT1 VPS4A SYNGR2 ISOC1 TMEM158 PIM3 GLUD1 CCN1 APIP CHIC2 VEGFA BOD1 TUBB6 SCCPDH FICD SAMD4A ASB1 MYO19 ATF4 PCGF5 CCDC137 FZD1 RPL6 RND3 CLPTM1L NFKBIE PPIA ERN1 MPHOSPH6 NCLN HBEGF FBXO32 PLEKHM1 YRDC IL11 HIF1A GMEB2 USP14 ADRM1 MTX3 SEPHS1 RAI14 UHMK1 HADH MCL1 MRGBP ANKRD33B TIMCC FKBP4 PLXNB2 ADM NFATC2 FOXK2 EIF3J MAPKAPK3 MAFF EFHD2 NET1 GJB2 CPSF7 BASP1 PDE8A YOD1 CD55 NPM3 PDLIM2 PIM1 FADS3 PDXK ALG9 NOC2L FAM241A NFKBIA SDC4 PLAU PRKAG2 PAFAH1B2 CD83 PTPRF JAG1 TBC1D9 SUSD5 PRKAR2A

Column: mmc5.xlsx-231_EZH2_pos_siRA_siRB-EZH2_siRelB_Down
Genes (201): GNB4 ANK2 MICALL1 FLRT2 CDH4 IGFBP3 CEMIP HDAC9 TBC1D9B CA12 DLG5 NSMAF NFIX DGKD ACAT1 GNAI2 VSTM2L CTIF BUD13 HDGFL3 GNB1 PDE4A RHOD PCBP4 PXDN LSM5 SLC35F3 AFAP1 NOTCH2 NFIC PPP6R1 CAST BTBD1 SVIL SFPQ TUBB6 RASA3 CHST15 ATP9A TMEM158 APCDD1L CIZ1 WIPF1 FAM53B C2CD2 DDHD2 NGFR FRMD5 TAOK3 JAG1 MARVELD1 FARP1 KLF13 ACTB AFAP1L1 PPL PANX2 SSU72 THRA SUDS3 NHSL3 SDC4 UAP1L1 HIF1A MKNK2 PRKAG2 EGFR KIF5B WNT9A DOCK1 MFSD6 CD55 JADE2 MACF1 MMS19 SCD PITPNM3 DGKZ ANKH H2BC12 IGF2BP2 DDAH1 TXNRD1 KCTD12 HIC1 SHLD2 EFCAB14 UBASH3B B3GNT5 RAB2A ILDR2 TBC1D9 PABPC4 CD2AP TET3 NOTCH1 PMP22 INSR LMNA TP53BP2 VEGFA MRGBP AKAP12 AHNAK2 SOCS1 MYADM GALNT12 NCS1 ANXA4 ZNF703 RETREG2 PLXNA2 RYBP FBXL17 GOLGA4 EFNB2 RRP1B RDX KCMF1 SRSF10 THBS1 MAFG KIAA0930 STAG1 DOCK5 ARHGEF1 PKP4 PIK3CA TNS3 PGAP6 MBP ARHGEF3 NFATC2 FOXK2 LRRFIP1 RND3 P4HA2 TGFA PNMA1 PCGF5 AFDN SLC39A6 SLCO3A1 SORCS2 ESYT2 CKAP4 ENDOD1 CCN1 NIBAN1 PRMT6 MTHFD1L GNAO1 GLUD1 THAP12 OSTM1 EFHD2 KDELR1 SLC41A2 RTN2 KCNQ5 CLMP TMEM250 FNBP1 FUT8 PTPRF CARMIL1 SDC1 DPYSL2 BNIP3 TBC1D5 CLIP1 RAPGEF1 BCAP29 IDS TBC1D1 CORO1C CABLES2 NXN RIN3 PRKAR2A FZD6 EEIG1 CSK CMTM3 PTPN9 SYNJ2 L1CAM SLC37A2 AK4 CDC27 PPARG KLF6 KAZN GRIK4 ABR PTBP3 VGLL4 SLIT2 CCND1 FBN1 DSP

Column: mmc5.xlsx-231_EZH2_pos_siRA_siRB-EZH2_siRelA_Down_siRelB_Down
Genes (31): CSK PTPRF PRKAG2 FOXK2 NOTCH1 TMEM158 TBC1D9 CD55 NCS1 JAG1 VEGFA RAPGEF1 B3GNT5 BNIP3 TUBB6 HIF1A CCN1 GLUD1 PRKAR2A IGFBP3 ILDR2 NXN MRGBP KCMF1 RND3 PCGF5 EFHD2 KIF5B SDC4 NFATC2 CCND1

Column: mmc5.xlsx-231_siE_siRA_siRB_down-siRelA_Down
Genes (465): TCF19 SBDS AOX1 POU2F2 ATP2B1 ARFRP1 KCNJ14 CCDC137 CHRNB1 UBAC2 CARS1 FMNL1 PLAUR PFDN2 BPNT2 C1orf174 ATG4D TRIM28 NUDT19 SKAP2 NEXN HK2 NAB1 PSAT1 NFKBIA FOSL1 RUMY4 KIFC3 AKIRIN1 RAB10 DDX3X ASH2L FAF2 CDK19 ADI1 RPS2 CFL2 ROBO1 MAP2K3 TADA3 CD274 NR1H2 UAP1 TMED4 LRRC42 AASDHPPT GPAT3 SLC20A1 C12orf75 TTC9C P4HA1 ATP1B3 HBEGF TM2D3 DTL FKBP4 PPA1 HERC3 FAM114A2 TXNL4A EIF3J CALHM3 GFPT2 HSBP1 CLIC1 HECTD3 DOK3 ATAD3A GSPT1 OAF PRICKLE1 PSMC3 SLC71A2 NONO MED1 PPP1R3D BTF3 POLR3A SNRNP25 NPM3 VARS1 EIF3D ALDH1B1 RPL32 SENP5 RGS10 FICD SRRT CLOCK CACUL1 TUSC3 ABITRAM PFDN4 DNAJB9 TRIR SDF2L1 ADRM1 ZC3HAV1L MGAT5 NXT1 GSS MIB1 PPP1R12C DPH7 EPS15 CLTB LYSMD3 RUMY1 ANAPC7 PPIA GMFB SLC25A5 ARL6IP6 TNIP2 FBXO28 SLC35F5 ENTR1 RFX5 CDV3 EVI2B UHMK1 RABIF TAPBP SSBP4 BZW1 IGF2BP3 NOC2L POM121C DENND6A ADPGK DDIAS PABPC1 MCFD2 MEX3D MTX2 MICU2 TAOK1 RNF126 ITPRIP CA13 LRP12 NDUFA5 ARL5B ARHGEF2 HGH1 C4orf46 CNIH1 COMMD5 POLD1 PIM1 CLPTM1L SLC39A14 SMC5 REEP3 RAD18 KLF2 HECA MRPS5 GLRX2 CD59 SETD7 CCT2 ARHGDIA PATL1 ELOVL5 APBB1IP KLF16 ZRANB2 GNA13 WDR70 ANKRD13A DUSP12 LRR1 FBXO45 PGAM1 PYCR2 TBCE UBE2C PSMB6 RBPJ SLC25A37 VHL MBD2 TAF7 TRIP10 ZZEF1 DOLPP1 NABP1 TMEM109 KIRREL1 GJB2 RRBP1 ASB1 DUSP14 TSPAN5 CUL2 ELL COX4I1 SPINDOC USP12 THOC3 PARP1 H3-3A DARS1 CRK ZC3H7B SELENOF OGFOD1 LBH PTGES3 FBXL12 CHIC2 CORO1B DNAJB6 CLK3 TNFRSF10D ALG9 TOB2 COXFA4L3 HYCC1 MAPKAPK2 DCAF13 RFWD3 DCTN5 COPS3 TUBA1C HADH PYGO1 STX6 GFOD1 PGM2L1 GTF2H2 MARCKSL1 CAMK2N1 GPR107 XRCC6 TRIM6 UTP25 SCCPDH EEF1AKMT3 B3GALNT1 DNAAF5 SEC62 PRP4K RGMB PHLDA2 NUDCD3 TNFAIP2 TMC7 ALYREF ELOA DLAT HIF1AN DCLRE1B HSD17B10 RAB2B ASAH2B FAM174C FBXO32 POP7 GNPAT TRAF1 MBNL1 STAG2 KIAA2013 TACC1 DIS3 EPHA2 PARP12 TNFSF15 GRHPR ILF2 CBL C5orf15 CYB5B CKAP2L FIGNL1 HYOU1 ELL2 RPL6 ESCO2 BEND7 CCDC190 G0S2 LAMB3 ITPR1 SERPINE1 WDR41 RAB22A ZBTB18 PROSER2 ALDH6A1 CIAO2B BRK1 RPN1 PUS1 PRMT3 TTC19 PPP1R2 PLEKHM1 ARPC2 PDCD2 LACC1 SERPINB9 ARHGAP26 BACH1 DDX39A ARHGAP39 PDXK TCP1 EIF4EBP1 UHRF1 POLR2J DR1 NOG ARPC4 KLHL8 COMMD6 MRPL16 TUFM PNMA2 PAFAH1B2 DTX3L NUP85 WDR5 CAV2 NCLN CRKL IGFBPL1 RELA DROSHA RNF24 AP1M2 INPP5B ABCC4 IL32 AATF ERCC2 LNPK NUP62 TMX1 WWC2 PPP1CC NOB1 USP10 SENP3 MED27 RAB35 ACTN1 ALDH9A1 HSPA8 IER3 LDLR YOD1 SPC24 RRP36 PAG1 PLSCR4 PLAU CXCL8 TFPI2 FAM241A EZR RPL38 MIGA1 POFUT1 BET1 CCT5 PLXNB2 FPGS ABT1 DHX16 SMAP1 BOP1 PDLIM2 ARMC6 SYNGR2 GBP1 MTCH1 SLC16A3 RAB11FIP2 MRPS10 MORF4L2 ERCC6L ALG14 UBE2M LYRM4 CHUK TM9SF2 FANCG EIF4A3 CTNNAL1 LUC7L2 NBN UBE2J2 FTSJ1 RPL35 MT2A CLDN12 RRP15 SPTSSA SUCLA2 CSTF2 BASP1 PTX3 ZBTB10 DCXR DCTPP1 RPL31 TOR1A SEC14L1 PLOD2 TTC33 MT1E RMC1 CAPZA1 NFE2L3 ZFAND5 HAPSTR1 MYLK VPS4A TNFAIP3 FADS3 SERP1 UTP6 DHTKD1 ELK4 VRK1 ZHX1 MAPKAPK3 FBL PLA2G15 ENO1 TRMT6 MGAT1 YWHAB CYB5A BNIP3L PPFIA4 AJUBA CWC15 FZD1 FAM167A PANK3 ICMT MRPL1 HAX1 NCKAP1 VAMP7 RSL1D1 MAK16 SRPRB SSR3 TRMT10A RNF38 RUMY2 SLC25A4 SUSD5 APIP HK1 CCDC124 PCBP1 PRDX3 SNRPA PWP1
